Paper: PMC9157503
Gene lists read by software from the paper's tables and supplementary files (Rummagene). Names were converted to human gene symbols, whatever the organism studied; row order is not kept.

Column: Table3.XLSX-Down-regulated_gene_sets-Gene
Caption: Click here for additional data file
Genes (1468): NDUFS3, CHMP6, HSPA9, SEC11C, MGLL, IFI35, LMO4, TADA3, XAB2, SERPINH1, RAB7B, UQCRB, S100A4, MRPS28, DDT, NDUFB7, CDK2AP2, GNPDA1, MRPS27, SYK, SERTAD1, MTHFD1, PGS1, ATG9A, CHPT1, C1D, FASTK, REXO4, S100A13, STRN4, YWHAB, NDUFAB1, PSMG3, FBXL5, GHDC, UCK1, RPL7A, DYNLT2B, DAG1, TAF7, UBE2J1, EIF3K, BLVRB, ABHD14A, SESTD1, PSMA5, VARS2, TOLLIP, HSPBP1, NATD1, TMEM98, COQ7, LDB1, MRPL1, PFDN4, FBL, RPL37A, CAPZA1, GLRX, ALKBH3, SLC43A2, LAMTOR2, MRPS10, MYCBP, BCL2L12, IFITM3, NDUFS7, KCNK12, TMEM141, EBP, UTP14A, ELOA, TADA2B, ACO2, LIN37, CLN3, RPLP2, MXD4, RPP21, RCC1L, USF1, HBQ1, NUDT15, PATL1, MAX, VAMP3, MTCH2, ISCA1, SEMA3C, CTNNBL1, TMED10, RNPS1, ZBED1, METAP1, TSR3, CAPG, GGCX, ALDH4A1, WIPI1, RHOT2, CCDC69, DHRS7, RPS16, NME7, NPDC1, ALAS1, GATD3, ARSA, CCDC71, ATP5MF, UBFD1, RPS3A, IDH3B, RXRB, TPRG1L, ZNF212, MAP2K4, MRPL14, TCAP, EXTL3, BNIP3, ELOF1, TBC1D20, A2M, SEC13, CCT2, GFM1, RFC4, COXFA4, TBL1X, FOXO4, EXOSC6, SDHA, LSM7, PYM1, SLC35E3, FDXR, DGCR2, NEK6, CPSF4, SEMA6B, AKIP1, YTHDF1, RUFY1, JPT1, MAP2K2, SSRP1, KBTBD2, PDCD6IP, TMEM18, EMP1, VPS4A, MRPL12, CYC1, PPP1CA, GET4, NOL11, BOLA3, CPM, IL17RA, TLE3, DEDD2, CD34, CIRBP, RNASEH2C, AGTRAP, CLK4, CFP, MRPS2, MIMS2, COX6B1, ACADVL, GLYR1, ARMCX3, PRKAB1, ATP5MC2, HSPB6, RPS24, EMC7, UNC13D, MYL6, RAI14, RPS15A, SLC35E1, PTAFR, POMT1, MRPL46, SPP1, BORCS8, PSMB1, REEP5, INSIG1, ATP6AP2, BCL6, DTYMK, ARL6IP1, KARS1, RNF130, TUFM, ZFP91, SERPING1, TXNDC9, HSP90B1, GRN, HINT2, MPI, CHMP4A, BCKDHA, PBXIP1, IDH3A, DPCD, RPS26, BATF, PXDN, NT5C, CTSH, PEPD, GBA1, TRIM47, BTG2, ELF4, PSMB4, DNPEP, TRAF7, NAA20, TM9SF3, PSMA4, PRPF19, PPP2R1A, RALY, MAGEH1, GPRC5A, MRPL36, NFKBIA, AGGF1, CSNK1A1, LYPLA1, SRGN, TUBA1B, EZH1, COPS4, MED10, APOA1, RPS15, PYCR2, PTGR1, NANS, PNRC2, TYROBP, PPP2R3C, CHMP1A, POLR2D, MRFAP1L1, LTA4H, RHOB, THAP7, FAM50A, HMGCL, PEX26, COG7, TIMM29, RPL27, GOT1, SCNM1, CFAP298, TMEM59L, PTGIS, ATP5PO, CIAO2B, B3GALNT2, ADI1, IMPDH2, SUPT16H, NTPCR, LIMS1, MPV17, EMC4, COA8, LUC7L3, ZDHHC3, VSIG4, RAB7A, FCF1, PPIL2, RPS11, NR4A1, NOP53, SLC2A3, TBXAS1, SRSF5, NDUFB11, LYVE1, CTSB, EIF3F, SNAP23, RPS19BP1, CAB39, H3-3B, TTLL12, TAF5L, SUCLG1, RAC2, CDH13, INF2, NHP2, POLR1D, HADHB, RAB21, NOL7, CLEC4G, SCN2A, CCNC, LAMC1, STRIP1, AZIN1, RPS6KB2, PHB1, BSDC1, MBD2, CYB5B, TXNDC17, POLR2G, SHISA5, VAPB, GLRX5, NGRN, DDA1, RRAS, CAPNS1, KEAP1, SURF6, MESD, FUCA2, PRDX6, NIPSNAP2, DENND5A, USHBP1, ZNF358, CDC42, RPS2, SCARB2, PGM1, NSMF, AGPAT3, MRPS9, SNX2, POLR3D, CHCHD6, POP4, PER1, TMED7, E2F4, ING1, EIF3M, GPR27, YRDC, DEAF1, ANKRD16, ACKR1, ATP5F1B, CD302, H2AZ1, SOX18, UBE2G2, IBA57, FHL3, COPA, HGSNAT, APEH, SHKBP1, NUDT22, SLC3A2, SNRNP27, WIPI2, LRPAP1, GNB1L, PGAP2, SOD2, RAD52, BAG3, ELL2, FKBP8, CCN1, NDUFA5, CERCAM, SPARC, PTP4A3, SNX24, POLR2F, ZNF574, BUD31, TUBB4B, LMAN1, FAM3C, RNFT1, CCND3, RASGEF1B, RANBP1, PRPF31, DAZAP2, SNRPB, TUBG2, PSMC2, RPS8, YJU2B, SLC43A1, SNRPD3, SAT2, FAM114A1, TXNDC5, TALDO1, NMT1, THEMIS2, CLTB, MPST, FARS2, ANKRD46, ABHD11, MRPL57, ZNF639, CYP20A1, PAXX, TEAD3, CDC34, FAM219B, PIP4K2C, ZC3H11A, CAST, CCDC107, ING4, HDGF, BMPR1A, COG1, LSM12, SLC9A8, FZD2, MCM5, ZNF593, ZNF576, MLF1, CLPTM1L, BTK, CHCHD4, SNF8, EIF3I, NCF2, GRK2, RPS23, WSB1, YWHAZ, RPS6KA2, LDLRAP1, COL14A1, RIT1, GPIHBP1, SERPINE1, PAK1IP1, TMEM59, MLEC, SERPINE2, TPT1, TMEM175, C1QTNF5, FIBP, CHP2, ACAP1, ATP5F1A, IL10RB, TMEM109, HIKESHI, CCT7, ZCRB1, MOB2, ZMAT5, REX1BD, THY1, TSPAN5, DDX39B, POLDIP2, HSPA1A, RAB14, NPL, ABHD14B, EIF4EBP1, CHCHD2, ENO3, CRY2, IRAK4, MRPL54, PLEKHG3, ALDH1A3, DBNDD2, PSMB3, NME4, DCTN3, IFT43, LHPP, SDF4, VPS28, AP3S1, PNO1, GIT1, PPP1R9B, RPL23A, CST6, MAZ, CORO1A, TM4SF1, NPLOC4, GALNT16, LDHA, CCNG1, ARMC10, SLC39A7, MIX23, UBE2J2, PPT1, MRPS5, PUS1, GADD45G, COX4I1, FMOD, ANP32A, MIB2, SNX3, ETFB, TMEM250, COPZ2, TGFBR2, FAU, H1-10, TMEM126A, MRPL20, AATF, DOK3, NSUN2, HFE, PYGO2, NSFL1C, MRRF, CXXC5, CTCF, PDLIM4, SLC25A1, N4BP3, PYGL, ADIPOR2, OCIAD1, CD83, SERINC2, EGLN2, GRPEL1, HYAL2, MRPL15, DEF6, TOMM34, FZD4, ADH5, RPL4, FAM3A, OTUB1, MRPS16, IMPA2, ECH1, ATP6V0C, AP3D1, MRPL40, LIG3, CD209, GUSB, SUGT1, UQCRFS1, ICAM1, TRIM16, MRPS17, IFITM1, GOLGA1, RPL13, FGF7, RPSA, RNASE6, ISG15, SCN1B, TMX2, PGPEP1, SEH1L, MTAP, ADPGK, IL34, KCTD10, TNIP2, KDELR1, SUGP2, SLC25A15, CDC123, TSPYL2, TTL, NUP62, CCDC85B, TXNDC15, ESS2, HMGB1, ZNF511, C1QBP, MIF, ELAC1, CSNK2A1, EEIG2, VAMP5, NAA30, ZNF598, MACROD1, RARRES1, SERF1A, MIMS1, SNRPD2, RAN, AKAP1, GNG5, PIDD1, KLF2, DDRGK1, YTHDF2, ACTR5, TMOD1, PRR12, MRPL32, ARPC2, PRKAR1B, DPM3, HNRNPAB, ZNF428, CTSV, MMP19, HSPH1, HSP90AA1, ALDH2, LYRM2, OGFR, NR2C2AP, NT5M, TXN, COQ8A, VAMP8, PARVG, TLCD3A, DUSP23, CCDC93, UBE3B, CYBA, DUSP11, CNRIP1, ALDH3B1, RPS4Y1, CNN2, IRF2BP1, SEC62, SQOR, GPR146, DUS3L, RPL7L1, TTC7A, ABCF2, TOMM20, ACTR10, CLIC4, SUOX, CCDC97, TMUB1, RNF19B, CMC1, FABP3, THOP1, PPIA, RELL1, ACADSB, NOL3, TMBIM6, RPS25, NOB1, METAP1D, PSME3IP1, COMTD1, BCO2, UBE2S, HMOX1, PARP16, SDC1, GOSR2, VLDLR, RAB1B, BIN1, BOLA1, FSTL3, PPM1A, PLGRKT, KAT14, PLP2, NARF, PMF1, EHD4, NUDC, WBP1L, RPS9, ABHD17A, NDUFA12, CHCHD10, ARPP19, PRKX, GRB2, TNFSF12, CISD3, OLFML2B, RASSF5, MFSD8, CIAO2A, FOLR2, CSNK2A2, NQO2, RNASET2, SRP54, CHMP5, NOSIP, DLD, TSLIG3C, ZNF746, RBPJ, BLOC1S2, TSLIG1, NDUFB9, FAM53B, TRIM11, SDE2, CSF2RB, TSPAN4, ZC3H18, YKT6, CLU, SUCLA2, PCSK1N, ESD, RBPMS, CREB3L1, USP19, MLF2, NHERF1, CCDC127, TMEM184B, USP48, RCC2, NELFB, OTULINL, DAP, GADD45GIP1, ACTG1, WARS1, FGD2, GTF2B, RNF185, URGCP, NPM3, ERMARD, PLPP5, RRP1B, MARVELD1, STIP1, JOSD2, AIMP2, PHLDA1, RBFOX2, ARPC5L, PLA2G12A, SHARPIN, FCGR2B, TMEM11, UGDH, METTL9, HBS1L, MCM4, ANXA6, RAB3A, COPE, SEC11A, GAPDH, VPS72, UXS1, STX12, CDKN1B, TRNT1, CNPY2, RPL31, GFER, TCEAL4, PSAP, HSF4, UROD, TXNRD2, RPL10A, BOK, CFAP36, KLF10, SNRPF, CUTA, XRCC1, RPS19, CAPN10, KDELR3, LENG1, CARNMT1, RPL10, HINT1, FBXW5, ZNF653, NUCB2, PLEKHF2, ACADS, RYK, XRCC6, BCAP29, CYBB, RPA3, EEF1B2, LITAF, PPP1R11, PCBP4, LGMN, LYPLA2, UBTD1, CALML4, RAB32, RSL24D1, ATP6V0E2, MAN2B1, FBXO25, BAD, DYNLL1, SPINT2, ISY1, ATG3, NUDT8, SNRPB2, VARS1, EXOSC4, CLIC1, EMP3, CARS2, TMEM65, ARF4, RBFA, DDX50, PPME1, EIF3G, CD247, PDCD10, EXOSC3, EIF3J, SAP18, RPL9, DHRSX, HMCES, ACBD6, P4HB, DNAJB1, MRPS15, SAE1, PSTPIP1, TCP1, GATAD2A, BTN3A3, HMBS, RNF5, RAMP2, ETFA, ABCA3, CDKN1A, EIF2A, UBE2L3, HTATIP2, MYDGF, LETM1, GPC1, RNF166, GPANK1, LIX1L, DACT2, SET, VDAC2, ITGB5, TPBGL, COX6A1, CTBP1, FKBP1A, RAB6A, MRPL37, ACTR2, STK17A, ANKH, NCF4, EIF5B, IQGAP1, SGSM3, RANBP3, OXA1L, TRAPPC1, PHKG1, CDCA4, CRIP2, MRPL18, RACK1, FNDC10, ATP6V1H, CMTR1, RPIA, AACS, DDX19A, NDUFA7, IFRD2, USP39, CLUH, ISCU, NFYB, FBXO22, TMEM120A, FBXL6, CDKN1C, LZTR1, MOSPD3, CCDC47, EIPR1, DESI1, MTX2, OSR1, TSPAN11, ZNHIT3, GPSM1, FAM20C, OAF, NDUFV2, BLVRA, NTHL1, RBM8A, PGLS, MSX1, C5AR1, CMKLR1, NMNAT1, S100A11, PLCB3, SH3BP2, MRPS11, COPS5, TBCC, PTCD3, AURKAIP1, YWHAG, MRPS31, LAP3, RPN1, TLE5, RCN3, ZSCAN21, BCAS4, SLC25A4, PLEKHB2, DNAJC3, MACO1, TENT2, GHITM, P4HA2, ABCG2, VCP, ACBD3, TIMP1, SLC35H1, RHOC, POLR1E, SCARA5, PPP1R14A, PPP1CB, PLEKHF1, FARSB, RNF214, SNX11, PPP1R14B, TM2D2, SEL1L, RPL35, PPARD, AP2S1, SPATS2, METRNL, MALSU1, PIN1, HERPUD1, NUDT14, SFXN1, PLXDC1, PCBD2, FSCN1, TMEM181, COLEC12, PITRM1, HSPD1, EPS8L2, HOMER3, CDK2AP1, CYB5A, AP1S1, GALNT2, CD53, PHETA2, NPM1, TMEM88, NDUFB6, CREG1, KRTCAP2, COPS6, DRG2, RARG, NDUFS4, TMEM248, PDLIM1, LAMTOR4, RPL36A, B4GALT4, AKR1A1, DDIT4, AIP, RTF2, ZFAND3, RNASEH2B, NDUFB4, RSL1D1, RPL29, NSMCE3, NMRAL1, ETV6, CNPY3, CLSTN1, CRELD2, OSBP, GLRX3, BTBD6, LTB, RANGAP1, FABP5, MAPKAPK2, DNASE2, TIMP2, GYG1, VEGFB, UNC50, FH, MRPL28, SPC24, ZFP36, MRPL2, USF2, DMAC2L, ENO1, CAMK2N1, KAT8, FDPS, CTDSP1, FLII, PEX6, AHSA1, PUM3, ZNHIT1, CAMLG, EBAG9, PGK1, MRPS26, MRPL27, PITHD1, GTF2H1, ARL4C, MYO1C, LAMP1, SH3BGRL3, CHMP7, GUK1, ZNF205, PPIL3, PHF23, C1QB, SEC22B, PSMC6, PCGF2, DBN1, LSM10, SKP1, RAB20, MON1A, MANSC1, NKIRAS1, PPP4R2, SH3GLB1, NIFK, CYB5R1, LRRC47, ZNF385A, INO80B, OXSR1, CLNS1A, AXIN1, CYP27A1, PLAU, RTCA, RPS12, NPRL2, STARD3NL, HSPE1, IFNAR2, RNGTT, CSF1R, FAAP20, UBAC2, LRRC8A, SRSF6, GALNT10, HSD17B10, MRPS12, FXYD1, YIPF2, GSTM2, THAP11, MFAP5, GLMP, VPS39, AIMP1, EIF2S3, SCCPDH, EXT2, MRPL52, EIF4G1, GCAT, RPL5, ADA, CLEC3B, UBR7, FKBP11, FAM32A, CTDP1, RPL14, BCL2L2, VBP1, COX7A2, MTDH, BCAS2, MRPL44, HS6ST1, TMEM222, TSPAN3, REXO2, ANXA11, LGALSL, BGN, STN1, BAG2, SIVA1, TPI1, RPL19, ZFYVE27, PPIH, IGF2, CALR, PSMG4, SRA1, FTO, COQ4, TNFRSF1B, CUEDC1, NDUFA13, SERPINF1, VPS25, IBSP, MXRA8, ELAVL1, AGA, CTSC, FKBP2, FBXW2, ZMPSTE24, KXD1, SF3B3, PTOV1, IMP4, ALDH1A1, MAP2K7, RPL27A, MRPL41, VAMP7, SIRAL1, WWTR1, BSG, HSPA6, LZIC, ARL8A, UFC1, NIPSNAP1, CIAPIN1, CHST10, EIF3D, ARL4D, FXN, RHEB, ST3GAL3, GPX1, SCAND1, UBL4A, HIF1AN, C1QTNF6, IL1R1, NONO, RAD23A, TRAF6, ANTKMT, NAA60, SLIRP, PPIE, PFDN6, PAPSS1, PSMC5, UBAP2L, UXT, MRPL45, NARS1, CHKB, PFKL, LY86, SKI, SLX9, PTGES3, SERTAD3, MEAK7, MRPS35, ENDOD1, ADSS1, CCDC43, CAV1, FNTA, MEX3C, GABARAP, PPP2R2A, ABCF1, EPHX2, NSA2, CACFD1, VPS26B, UQCC2, DDOST, ANO10, EFNB1, ALKBH5, RPS20, RGS19, MPC2, RPL12, TMEM86A, EHD1, PLAT, TKT, SPTLC1, CCDC9, BLOC1S1, PLEKHJ1, XRCC5, GLS, SMYD2, TMBIM4, TTC4, STRAP, SFRP2, FARSA, POGLUT1, PDCD1, PTGDS, ATP5F1D, APIP, DDB1, PPP1R7, DEGS1, FAF2, AKAP17A, WHR1, DESI2, MRPL58, BICD2, NDUFA6, CNDP2, SUN2, MED29, TRMT2A, RHOBTB2, RPL32, CERK, PEF1, SMOC2, NENF, ARPC4, SOCS3, PINX1, CASP3, CFL1, SLC39A13, PSMB7, RAB13, MECP2, USP16, FAM162A, UBE2L6, INPP5K, LPGAT1, SSR4, ELMOD3, CENPV, ADAMTSL4, PSMB10, COL6A1, NDUFA2, CEBPA, CIB1, RRAGA, INTS10, NCOA4, PSMC4, BAG1, NFKBIZ, PCNP, LMAN2, TTC38, DDX47, NIT2, CHTF8, RBM18, TPRA1, CFD, NDUFA8, MPG, ARHGAP30, COX5B, EFEMP1, MAP1LC3B, HDAC11, CTSD, SMUG1, RPL7, VSIR, PDAP1, TOMM22, SEC14L1, RPL37, NOL10, PPP6C, MYL1, PDGFRB, ZNF667, CSNK2B, PAM16, PLEKHG5, AK3, ADIPOR1, TNPO3, UCHL3, PGP, AARSD1, PLPP3, HMGN5, NGLY1, LGALS3BP, METTL26, IFI6, NFKBIB, DCTD, STARD7, SLC25A29, FRA10AC1, PHACTR3, GDE1, DNPH1, FAM110D, GBGT1, SAR1A, RARRES2, TSN, RPS27A, RCN1, CCDC12, AEN, LGALS1, PDLIM7, HMOX2, LMNB2, DNAJC18, POMP, DPH3, SRSF9, KLF4, FCGR1A, PCMT1, TMED2, DHRS1, RPS28, PRDX5, SMIM14, RASSF1, PGM3, CHMP3, PLPP2, MAPRE1, EEFSEC, ADAM8, RAP1A, ASNSD1, MED21, PPP4C, HNMT, ELOVL1, SUMO1, SF3B6, RTL8C, PFN1, MMP2, MKRN2, PINK1, DYNLRB1, NFKBIL1, CDS2, FAM43B, FADS2, NR1H2, TIMM17A, BTD, ATAD1, MAEA, ARSB, PI4K2A, ST6GALNAC2, COX16, SDHAF2, CD99, LTBR, BID, MIEN1, P4HA3, SSB, MAP1LC3A, JAM2, QDPR, BRD8, SERPINB1, SF3B4, OAZ1, PCOLCE, MTFR1L, CDC42BPB, CLPX, CLMP, UPF1, PLAC9, DTX3, E4F1, LCAT, ID1, KLHDC8B, CLEC11A, TADA2A
